Paper: PMC6473069
Gene lists read by software from the paper's tables and supplementary files (Rummagene). Names were converted to human gene symbols, whatever the organism studied; row order is not kept.

Column: fphys-10-00380.nxml--Transporter
Caption: of these transporters and the source of the original mathematical models are listed in **Table 1**  List of transporters used in the model along with their locations and rolesSGLT1NaK ATPaseGLUT2NHE3AE1BKCFTRCLC-2ENaCIKNBCNKCC1
Genes (8): SLC5A1 SLC2A2 IK SLC9A3 CFTR SLC4A1 KNG1 SLC12A2
